Paper: PMC7454707
Source: Rummagene, which extracts columns of genes from supplementary tables. Genes are given as human symbols even where the study used another organism, and not in the table's order.

Column: jiaa451.nxml--Participant_Number
Caption: nasal swab study. Four participants were negative for any respiratory virus from all swabs (**Table 1**)  Viral Loads in Matched Foam Versus Flocked Swabs in Participants With New-Onset Respiratory Symptomsp1p2p3p4p5p6p7p8p9p10p11p12p13p14p15
Genes (7): EXOSC1, EXOSC10, EXOSC2, EXOSC6, EXOSC8, EXOSC9, MRPL28
